Paper: PMC12835296
Source: Rummagene, which extracts columns of genes from supplementary tables. Genes are given as human symbols even where the study used another organism, and not in the table's order.

Column: fnins-19-1744783.nxml-Table_2-Cluster
Genes (6): C2, C3, C4A, C5, C6, C7

Column: Table_1.docx-0-Cluster
Genes (8): C12orf57, C2, C3, C4A, C5, C6, C7, C9
